Paper: PMC8075736
Source: Rummagene, which extracts columns of genes from supplementary tables. Genes are given as human symbols even where the study used another organism, and not in the table's order.

Column: dddt-15-1667.nxml--Gene_Name
Caption: The reaction system was prepared by adding the upstream and downstream primers (1 μL, **Table 1**)  Sequences of Primers Used in This StudyNrf2SOD1SOD2CATGSH1GSH-PxGAPDH
Genes (5): CAT, GAPDH, GSX1, SOD1, SOD2
